Gene lists read by software from the paper's tables and supplementary files (Rummagene). Names were converted to human gene symbols, whatever the organism studied; row order is not kept.

Genes (495): ABCB1, ABCC10, ABCG8, ABL1, ABTB2, ACE, ACTB, ADAMTS2, ADCY8, ADGRB3, ADH1B, ADRA1B, ADRA1D, ADRA2B, ADRA2C, AGAP2, AHCY, AHNAK, AKAP9, AKT1, ALDH2, ALDOB, ALOX12, ALOX15, ALOX5, AMHR2, ANKRD30B, ANKRD36C, ANO1, ANPEP, AOC3, APC, AQP3, AR, ARAF, ARAP1, ARFGAP2, ARHGAP23, ARHGAP5, ARHGEF28, ARID1A, ASB10, ATF7IP2, ATM, ATP1A3, ATP8B2, ATXN7L1, BARD1, BMP2K, BRAF, BRCA2, BRD9, BRDT, BRPF1, BTN3A3, C3, C6orf141, CA3, CA9, CABLES1, CACHD1, CACNA1A, CACNA1B, CACNA1C, CACNA1S, CACNA2D2, CACNA2D3, CASTOR1, CBL, CCDC8, CCKBR, CD19, CD22, CD3G, CD4, CDC25C, CDC27, CDK9, CELA3A, CFAP251, CFTR, CHD2, CHEK1, CHGB, CHRNG, CHST7, CIRSR, CLEC4D, CLOCK, CLSTN1, CLUH, CMPK1, CNTNAP2, COL20A1, COL22A1, COL4A1, COPA, CPLX3, CPXM2, CRACR2B, CRB2, CREBBP, CRNN, CRTC1, CSF1R, CSF3R, CSNK2A1, CSPG4, CTBP2, CTNNA2, CTNND2, CTNS, CTTN, CXXC1, CYP27A1, CYP4F8, DBH, DCAF12L1, DDX11, DDX3Y, DEAF1, DENND4B, DHPS, DLC1, DLX6, DMRTB1, DNA2, DNAAF1, DNAH7, DNAJC2, DNAJC7, DNM1, DNMT1, DOT1L, DPPA3, DRD3, DRD4, DRD5, DSTN, DVL2, DYRK1A, EDAR, EFCAB6, EFS, EIF2S2, ELAVL4, EPHA2, ERBB4, ERCC3, ERICH6B, ERVW-1, ESR2, ESRRA, ETS1, EXTL1, EZH2, FAM177B, FAM184A, FAM47A, FAM47C, FAP, FBRSL1, FBXW5, FBXW7, FCGR2A, FDFT1, FGFR1, FGFR3, FGFR4, FKBP15, FLNC, FLT4, FMN2, FOXA2, FOXO1, FOXO3, FREM2, FRG1, FRG2C, FTCD, FZD2, FZD5, GABRB1, GDF11, GGT1, GIP, GLB1L3, GOLGA2, GOLIM4, GP5, GPR141, GPR26, GPR50, GPRIN1, GPRIN2, GRID1, GRIK4, GRIN1, GRIN2B, GRIN2C, GRIN2D, GRIN3A, GRM1, GSE1, GTF2F1, GTF3C3, H2BC18, HAMP, HCAR2, HCK, HDAC5, HDAC6, HDGFL2, HECW1, HERC2, HIF3A, HNF4A, HOXB1, HP, HRH3, HTT, IFNAR1, IGF1R, IK, IMPDH1, INF2, INSR, IPO7, IRX4, ITGA4, ITGB3, IVL, JPH4, KANK1, KAT6A, KAT6B, KCNB1, KDM2A, KEAP1, KHDRBS1, KIF21A, KIF26B, KMT2C, KMT5A, KRT28, KRT4, KRT8, KRTAP5-7, LAG3, LAMP3, LAMTOR4, LCE1B, LCK, LILRB4, LIMCH1, LOXL2, LRP11, MACF1, MAGI1, MAGI3, MAL, MAML1, MAP2K1, MAP2K3, MAPK4, MARF1, MBD6, MCRS1, MDC1, MDFI, MECP2, MED12L, MEF2A, MESP2, MET, MFN2, MMP10, MMP14, MMP17, MMP21, MMP28, MMP3, MON1B, MSH6, MST1R, MTOR, MYBL2, MYBPC3, MYC, MYCT1, MYO15A, NAA16, NALF1, NBR1, NCAM1, NCOA6, NCOR1, NECTIN4, NEFH, NFATC1, NIF3L1, NINL, NLGN1, NOS1AP, NPIPB2, NR3C2, NRBP1, NRF1, NRXN1, NTN5, NTRK1, NUAK2, NUP50, OLIG3, OR10H1, OR1L4, OR4A16, OR51E2, OR5AC2, OR5AN1, OR5H14, OR8U1, OTOF, PABPC1, PAK4, PBXIP1, PCDHB12, PCDHB4, PCDHB6, PCMTD1, PCP4L1, PDCD1, PDE11A, PDE3A, PDE7A, PDGFRB, PEX5L, PIK3C2G, PLEKHG4, PLEKHG5, PLG, PLK1, PLRG1, PML, PNRC2, POLE, PRAM1, PRAMEF10, PRB3, PRB4, PRDM10, PRDM2, PRDM9, PRIM1, PRKAG3, PRSS1, PRSS3, PSG1, PSG5, PSMA1, PSMB10, PSMD2, PSPH, PTGER1, PTGER4, PTH2, PTK7, PTPRC, PTPRF, PTPRR, PTPRU, PXDN, PYHIN1, RAB4A, RAB5C, RBM33, REG3A, RERE, RGS9, RHPN2, RIMBP2, ROBO2, RORC, RPL19, RPS6KA4, RPTN, RYR3, SCN2A, SCN4A, SCN5A, SCN8A, SCUBE2, SEC24C, SEMA4F, SEMA5A, SETDB1, SF3A1, SFPQ, SH3YL1, SIPA1L2, SLC1A3, SLC20A1, SLC22A4, SLC6A2, SLC7A5, SLFN13, SLTM, SMAD4, SMARCA2, SNTA1, SOAT1, SON, SPATA31H1, SPEN, SPSB2, SSTR2, SSTR4, SSX3, ST3GAL5, STAT3, SV2A, SYNDIG1, TAOK2, TCERG1, TCHH, TDG, TEK, TEKT4, TENT4A, TENT5A, TET1, TFAP2D, TFIP11, TGFB1, TGFBR1, TGFBR2, TGIF2LX, THRB, TIE1, TLR9, TMC5, TMCC1, TMEFF2, TMEM247, TMPRSS13, TMTC4, TNFRSF18, TOP1MT, TOP2B, TOX4, TP53, TPBG, TPTE2, TRAP1, TRIM49B, TRIOBP, TROAP, TRPV2, TSC1, TSHZ3, TTC21B, TTC28, TUBB4A, TUBB8, TWIST2, TXNDC2, UBC, UBTF, UGT2B11, UNC93A, USP40, VAMP3, VCF2, WBP2NL, WDR19, WDR88, WEE1, WRN, XKRX, YBX1, ZBTB33, ZBTB40, ZBTB43, ZC3H13, ZDHHC11, ZDHHC11B, ZNF268, ZNF3, ZNF324, ZNF35, ZNF717, ZNF727, ZNG1A, ZP2, ZPBP2
Column: oncotarget-09-32570-s003.xlsx-Sheet1-Unnamed_5
Caption: addition, an extended list of cancer-associated variants identified by exome sequencing is included in (**Supplementary Table 4**)

Paper: PMC6135692
